Paper: PMC10205863
Gene lists read by software from the paper's tables and supplementary files (Rummagene). Names were converted to human gene symbols, whatever the organism studied; row order is not kept.

Column: 13402_2023_778_MOESM3_ESM.xlsx-Supplementary_Table_S3-Supplementary_Table_3_Oligonucleotides_Forward_and_Reverserse_used_for_PCR_and_qPCR_analyses
Caption: using Phusion High-Fidelity DNA Polymerase (Thermo Scientific) and the corresponding specific oligonucleotides (Supplementary Table **3**)  Supplementary Material 3
Genes (10): ANXA1, MALT1, C1GALT1, LGALS3, NCOA1, ERCC3, PCSK9, CERT1, JAG1, DNMT3A

Column: 13402_2023_Article_778.nxml--Gene_names
Caption: proteins with the highest and lowest fold-change values were selected for further validation (Table **1**)  Dysregulated proteins in the cellular extract and/or the secretome of shC1GALT1 ECC-1 cells selected for validationANXA1COL4A3BPDNMT3ALGALS3MALT1NCOA1PCSK9JAG1ERCC3
Genes (9): PCSK9, LGALS3, NCOA1, DNMT3A, MALT1, ANXA1, ERCC3, JAG1, CERT1
